Gene lists read by software from the paper's tables and supplementary files (Rummagene). Names were converted to human gene symbols, whatever the organism studied; row order is not kept.

Genes (11): SOX9, CAT, SOD2, TNF, ILF2, BAX, ACTC1, XIAP, FGF2, IL6, BCL2
Column: 12929_2018_407_MOESM1_ESM.docx-0-Gene
Caption: as described earlier [28]. Other primer sequences are given in supplementary information (Additional file **1**)  Dose response curve and chemoprotection of leukemia cells by MSC. a-c Dose response curve showing percentage of live cells after treatment with indicated concentrations of CYT, DAU and VIN after 48 h. d THP1 leukemia cells were cultured for 48 h in the absence of MSC (CON) or in the presence of MSC (+MSC) or in the presence of drug pre-treated MSC (+PRE-TR MSC). The cells were treated with CYT (10mM), DAU (0.1mM) for 48 h and apoptosis percentage was analyzed flow cytometrically. Values are mean+SD, n=3 samples. *p < 0.05, **p < 0.005. (DOCX 12 kb)

Paper: PMC5774172
